Gene lists read by software from the paper's tables and supplementary files (Rummagene). Names were converted to human gene symbols, whatever the organism studied; row order is not kept.

Genes (5): NDUFB6, CS, HSPA9, HSPD1, DNAH8
Column: sj-pdf-1-jcb-10.1177_0271678X241302738.pdf-0-Figure_3B; sj-pdf-1-jcb-10.1177_0271678X241302738.pdf-1-Figure_4B

Genes (18): GPX1, MFN1, TFAM, CASP3, SOD2, HSPD1, NRF1, CYBB, UCP2, BAK1, HSPE1, BCL2, DDIT3, MFN2, BAX, CAT, NOX1, MPO
Column: sj-pdf-2-jcb-10.1177_0271678X241302738.pdf-0-Gene_ID

Paper: PMC11584996
